Source: Rummagene, which extracts columns of genes from supplementary tables. Genes are given as human symbols even where the study used another organism, and not in the table's order.

Genes (5): CD28, IL13, IL2, IL4, IL5
Column: 41419_2020_2845_MOESM2_ESM.docx-5-Antibody_Naive_CD4_T_cell_sorting_assay
Caption: Supplementary table

Paper: PMC7426869
